Paper: PMC4653619 (part 5 of 6)
Source: Rummagene, which extracts columns of genes from supplementary tables. Genes are given as human symbols even where the study used another organism, and not in the table's order.

Column: srep16882-s3.xls-Fig3_MTB-id
Caption: Supplementary Table S4
Genes (173): ZNF766, NLK, CCL7, PITPNC1, TTC21A, FAM217B, CCL13, OCSTAMP, BTN3A2, NCF2, NEFM, JADE2, KDM2B, BCL7A, FCHO1, MAP7D1, BATF, GRK5, PRRX1, CXCL12, FAM13A, CDC37, AKNA, NRN1, C1orf74, CSF1, STXBP1, CYP4F3, EXOSC10, AQP3, TXNL1, TNFSF15, EPHX3, TMEM175, POGLUT3, STEAP4, NEDD4L, XPC, SLC28A3, MPZL3, LRSAM1, HTR2B, IZUMO4, PDE2A, NAB2, AUTS2, CLEC12A, RAB33A, GRIN3A, ADA, SYT1, SRPX2, DYRK3, SORT1, TMEM45B, PXDC1, CLEC7A, APOBEC3C, TTLL4, CGGBP1, TRIB2, CSRP2, KCNJ15, POLH, FST, BOK, DNTTIP2, MXI1, CBARP, MVB12B, PTS, PLXNA1, CLSPN, SLC2A4RG, MGAM, PLXND1, EFR3B, JUN, DIRAS2, PPM1M, MED20, SLC38A5, KLHL21, CHST3, SYT12, CMAS, NDRG2, ABRAXAS1, ARAP3, FCER2, ENTHD1, F3, IGFBP4, RAB3A, PHACTR1, MUC12, HEXD, GDPD1, C17orf75, COL24A1, ORC3, HACD1, SPRED1, ARHGAP6, KBTBD8, SYAP1, DHRSX, SRR, CCL24, WFS1, OSBPL8, SECTM1, SMIM10, CCDC102B, RASAL2, ZNF512, KANK2, HES4, LPIN2, ZCCHC2, ELOA, TFAP2A, ACO1, COX17, NREP, RAP2A, SESN1, TLK1, SPINT1, NAA30, RPS6KA1, SIPA1, OSBPL1A, SLC25A29, IL17D, MTHFD2L, ATP6V1D, KANK4, RERE, CCDC57, RHEBL1, CEP68, FXYD2, UST, RAB22A, CEP20, FBF1, SERPINF1, CORO2B, SERPINA9, SRXN1, FBXO32, GPR68, PPP2R5C, SERTAD2, TSPAN33, CLEC1A, SCG5, SLC9A9, CYB5A, ACRBP, DPYSL3, MMGT1, SPATA7, SPATA2L, TRMT9B, GDAP1, EVI2A, CHRNA7, STAC3, STAC, EPS15, TNFSF13

Column: srep16882-s3.xls-Fig3_MTB-name
Caption: Supplementary Table S4
Genes (176): OCSTAMP, ZCCHC2, NDRG2, KANK2, SYT1, AUTS2, CBARP, SESN1, STXBP1, TMEM45B, ACRBP, CCL24, SRR, OSBPL8, FXYD2, TTLL4, ADA, JUN, BOK, FCER2, EPHX3, NRN1, DIRAS2, BATF, FAM217B, SECTM1, ORC3, KANK4, CEP68, MUC12, FBF1, SPATA2L, HTR2B, GRIN3A, SCG5, GRK5, CXCL12, TLK1, JADE2, SYT12, GPR68, CCDC57, EXOSC10, CCL7, CLEC7A, CSRP2, PHACTR1, STEAP4, CORO2B, C17orf75, ARAP3, SPRED1, RAB3A, RPS6KA1, MGAM, SERTAD2, XPC, KBTBD8, NLK, CMAS, ARHGAP11B, TFAP2A, SPATA7, OSBPL1A, MTHFD2L, MPZL3, TSPAN33, MXI1, BCL7A, PPM1M, IGFBP4, SYAP1, SRCIN1, GDAP1, POLH, STAC3, ACO1, FCHO1, DHRSX, SERPINF1, APOBEC3C, SORT1, NAA30, LRSAM1, EVI2A, IZUMO4, BTN3A2, SRPX2, RERE, TNFSF15, TBC1D7, SLC9A9, COL24A1, C1orf74, CHST3, SRXN1, PRRX1, FBXO32, NEDD4L, MMGT1, IL17D, TMEM175, ELOA, SLC25A29, DNTTIP2, SLC28A3, PPP2R5C, ZNF766, NREP, CLEC12A, FAM13A, CEP20, PLXND1, RHEBL1, AKNA, DPYSL3, KDM2B, ARHGAP6, NAB2, FST, PXDC1, CYB5A, HES4, ATP6V1D, RAB22A, CHRNA7, LPIN2, SIPA1, ENTHD1, UST, CYP4F3, CLSPN, ZNF512, RAB33A, SLC38A5, STAC, PDE2A, CLEC1A, HACD1, TRMT9B, RAP2A, POGLUT3, COX17, TNFSF13, CDC37, TRIB2, NCF2, MVB12B, SPINT1, RASAL2, AQP3, KCNJ15, SMIM10, NEFM, MAP7D1, CGGBP1, SLC2A4RG, EFR3B, TTC21A, HEXD, CCL13, PLXNA1, PTS, DYRK3, GDPD1, MED20, KLHL21, PITPNC1, F3, EPS15, TXNL1, WFS1, SERPINA9, CSF1, CCDC102B, ABRAXAS1

Column: srep16882-s3.xls-Fig3_Virulent-id
Caption: Supplementary Table S4
Genes (1134): SSBP1, DPH6, PLIN2, NSMCE1, MRPL4, SUPT7L, SIMC1, FFAR2, HDDC2, SRP9, RPAP3, ZNF324, GREM1, FBXO38, TOMM20, FMO5, CDC42BPA, SCN9A, TCHP, YJU2, CDC14B, AHSA1, SEC24A, PPARA, RND3, LGALS9C, UCK2, MAVS, BOLA3, DOHH, COA7, MPV17L2, LUZP1, PMM2, MOSPD1, SOAT1, PDCL, CHD1, ZNHIT6, SPG21, GLI3, PRRC2A, ZNF710, ING5, PITPNM1, RPL36A, ADARB1, PGBD5, ERLIN1, UBASH3B, MARCHF6, PRNP, KLHL24, PWP2, CIMAP1B, GFUS, RPN2, LMLN, POLR1D, CCDC61, CAMK1, PCMTD1, SP1, GCN1, FOXF1, RGPD2, LRCH4, GPR82, TANGO6, LCOR, ADSL, PPIL1, CHKB, SRSF1, ARHGEF12, COTL1, COX16, CCDC82, ZFC3H1, CCDC120, RIN1, SRSF2, PCF11, EXOC8, ELP5, TNRC6B, MON1A, WBP1L, ZNF320, MOK, SLC7A5, ADGRE5, RICTOR, ACSL4, NFX1, ILF2, AUP1, TTLL1, AGRN, BOLA2, CPSF7, EIPR1, ERCC1, USP34, PAK1IP1, UBXN7, CDK20, DIPK1B, TASP1, SRP72, RFX8, GTF2A2, POLR3B, XRN1, DCN, ZNF251, SP140, LETM1, NADK, ZFYVE21, C2CD2, TBX19, GTF3C2, ZNF771, DDX17, POLR2D, SYNGAP1, CCT7, CSPP1, UNC119, CLTA, FAM193A, FGF11, USP10, NECAB3, TTN, COA8, CALR, CLK1, B4GALT7, COX5B, FAM107B, KHSRP, IMPACT, SPRED2, REST, NHLRC1, TMEM71, ARL5B, ERCC8, MED13L, AK9, PPWD1, SND1, MUC1, BTBD19, WDR45, RPL22L1, FBXW2, NSUN7, MIF4GD, ANKRD11, DNMT1, IDH3G, SNRPG, EXOC1, NOD1, ALOX12, RNF126, DPM2, FCN1, L3HYPDH, DICER1, DMAC1, EEF1E1, GSS, CTPS1, FER, DIDO1, CINP, CTDNEP1, NRBP2, FOXK2, ELL2, ALDH18A1, JMJD4, SMIM8, RRP7A, ZNF121, TMX2, BLZF1, ME1, NPHP3, ZNF225, TXNL4A, NOLC1, SPIN4, LAPTM4A, TCAF2, PSMC3, AGER, GSPT1, E2F6, DHX57, GFM1, ZNF791, BLTP1, LYPLAL1, FUNDC2, SIRPB2, SART1, VTI1A, LTBP3, UQCR10, KARS1, ZNF202, PRXL2B, SLC44A2, RGPD6, PLSCR4, AURKAIP1, ZNF230, PTBP3, SF3B3, NOTCH2, RPN1, ZNF891, FASTK, ATG13, PLD1, GCC1, NDUFV3, SARS1, NAGA, PDCD11, WDR45B, POLE4, CPM, TFEC, TRMT1L, ISG20, CCDC28A, ARL6, AKAP3, PARK7, RALGPS2, MED15, ANGEL1, NOP2, LGALS9B, INTS5, RPF2, RPS6KA3, SRCAP, DOLK, SLPI, POFUT4, PALS2, PCDH9, CYCS, KANSL1, COPS9, ADPRHL1, METTL4, HHAT, RUNDC1, ZNF224, ZNF462, YME1L1, ZNF263, NOP16, ZNF75D, CACTIN, PIN4, SURF2, NDUFA9, STOML1, WNT2B, FBXO31, KANK1, RAD54B, URB1, FH, CLBA1, FDXACB1, MALSU1, VPS26B, YIF1A, MIER3, IARS1, ACY1, NOM1, THOC7, PPP4R2, BNIP3L, SMCR8, ISG20L2, ATOSA, AMBRA1, TSLIG3A, IDH3B, ASPNAT, RTRAF, MTFMT, XRCC6, RGL4, ZNF593, PHF3, MAP7D3, RAP1GDS1, COX7B, DRG1, HEMK2, CHST10, PWWP3A, HIVEP3, TTLL3, CCDC167, PREB, PDHA1, RPL10, EPRS1, TSEN2, ATR, APBA2, SOS2, OGG1, CCT3, DDX55, NRROS, MYCBP, MTERF3, ZNF385A, BTBD2, CDS2, PPM1B, TMEM9, THOC1, NGDN, EIF2S1, MAPKAP1, RHOT1, SS18L2, COPRS, STK26, PPTC7, MTAP, ZKSCAN1, SAMD9, FZD5, NDUFAF4, PTDSS1, TSHZ1, P2RX6, ZNF254, WDCP, AMIGO1, ZNF511, CS, MSTO1, THAP6, CYC1, ATP5F1C, TOMM40, COG6, DNAAF2, METTL2A, COX14, AKAP17A, URB2, FANCE, CRACD, WDR89, TRMT6, CTNNB1, RCC2, METTL5, SNRNP70, TTC14, CTTNBP2NL, SNRNP40, PDXK, ANKRD10, ANKRD49, CDKN2B, ATAD3B, TMEM177, COX6B1, PFKM, FAM110B, AP1S2, SDF2L1, NCOA6, VKORC1L1, BDH1, TFRC, STX8, PABIR3, ZNF699, PEAK1, POLR1B, ASB16, AGO4, ZDHHC24, MTHFD1L, NIP7, RPGRIP1L, KLHL5, ZNF587, CCT2, DIS3L2, MTPAP, THTPA, IL10RB, DHX9, KCNMB3, ZNF569, HCFC1R1, RPS7, EPB41L4A, GEMIN5, VCPIP1, BOD1L1, OTULINL, TMEM256, CAMK2A, FAU, TMA7, ZNF35, TRIM23, FBXL6, PLOD3, ZNF532, NAT10, SLC7A6, MPND, ARV1, ADTRP, GTF3C6, SHOC2, RIDA, NAA38, MACROH2A1, BRF1, ZNF281, FLYWCH2, SS18, PPAN, SPRYD7, LIMS3, DCAF13, CIAPIN1, MMACHC, SLC38A9, RBMXL1, ATP5PF, BIRC6, RSPH9, EPM2AIP1, ABHD13, NOL8, IK, EIF2AK3, ST7, POLR2A, NR2C1, PHLPP1, NUP42, MDH2, NIFK, STK4, TMEM161A, GCAT, NCBP1, UBR4, ZC3H13, GNL3, PPP1R7, MRPL39, CFB, UTP15, MTERF1, RIC8B, RNF208, SURF6, ARHGAP24, CASP7, ZFP36L1, DOLPP1, IRF1, WDR37, PIK3CA, GAR1, BCAS3, RGPD4, POU2F1, NOP9, SNRPB, MYLK, EYA2, DNAJA3, TMEM59, SMAP1, PNMA2, DHX40, METTL21A, PDAP1, MTX1, ARMC1, DBF4, NUDT19, YPEL2, DDR1, MXRA7, NAA15, ZBTB40, FBXO41, NUP35, RPS27A, KLHL9, NLGN2, MLYCD, BCL7C, LSM10, ZNF487, CCDC124, STRAP, NEURL1, IDI1, PREPL, ZNF24, LRIF1, B4GALT5, RPL35A, GIT1, PPM1K, POLR1C, PANX1, ZNF687, ARL5A, USP42, DNAJB4, RPS25, CRLF1, SLC25A22, CHCHD3, PSMG2, C1orf174, PDIK1L, VDAC3, ENO1, MICAL1, RPS26, TBX3, FNDC3A, SUCO, BOLA2B, NCKIPSD, SMARCA4, MAGOHB, RMP64, C19orf44, C1QBP, C17orf67, GBP1, HMBS, ATG16L2, UBE2L3, FZD6, ZNF787, FBXO22, RSU1, PSMC5, KPTN, PRDX6, RUVBL1, KTN1, LMBR1L, PLBD1, SURF1, RGS2, PMPCA, MISO1, C1orf53, EIF2S3, NDUFB11, CCDC191, PUM3, MTPN, CCDC97, CSPG5, RPL38, MDH1, PGS1, UCHL5, WDR26, ZBTB9, FAM53A, SLC1A5, PFDN2, GOLGA7, MKRN1, RUBCN, SLC11A2, LRRC47, MAP1LC3B, SLC25A34, GOLGB1, PLEKHJ1, CTRL, GPR3, CHCHD4, FOXN3, PAOX, PNO1, LYAR, RNF111, SH2D3A, TAOK1, RRP15, FKBP14, ADAD2, HMOX2, RABL2B, PDE8A, PKD2, SLC22A15, PTRH2, ECHDC3, MST1, GPR137B, HNRNPAB, SLFN11, FNIP2, ZMYM4, CHD6, ZNF32, TWNK, ALKBH3, PABPC1, EFNB1, DHDDS, CREBRF, SEC61A2, CREG1, SPATS2, HRAS, COA3, ITSN2, RP9, NUP88, PLPP1, GPR157, TRIO, CPT1B, CLTB, VASH1, PILRB, RALGAPA1, GLRX3, UBA5, NOL11, WDR75, ZNF132, AAMP, PAM16, NOC2L, GPATCH4, GAB2, NIPBL, RNF146, RPL26L1, STIMATE, RIC1, SEC13, PWP1, SSNA1, SLC8A3, MRPL54, PHETA1, NEFH, KDELR2, MAP4, DCHS1, ZNF324B, PCNX4, ERO1B, MGST3, MRPL42, SEMA4G, ZNF544, EIF2B5, DDIT4, ACOX2, ATG14, HEBP1, ZNF821, FAM76A, PITPNM2, GNS, MORC4, BAZ2B, UBQLN4, SNX14, MAP3K12, SNX33, PIK3AP1, SLIRP, UBE3A, NECTIN1, GNPNAT1, EMC1, JAG2, USP30, RDH13, PCBD1, RPL24, NACA, SETMAR, NRIP2, FAM193B, VDAC1, UBXN2A, METTL16, KMT2A, ZNF398, ALDH16A1, NKG7, IFT56, CEP85, R3HDM2, ZNF420, TBXAS1, TTC39C, SENP2, RARG, GET3, PCYOX1L, MRPS30, NABP1, POLI, FAM234B, NTNG2, CSK, IQCN, PLK2, IPO7, ACP1, HARBI1, TERF1, UNK, TRMT10C, SDAD1, SHQ1, HECTD4, CLDN7, ALKBH2, SMARCC1, PUS3, ZNF526, SOS1, GART, MAST2, OGFOD1, FZR1, LGI2, SNRK, HEATR5B, PDXP, OSTC, RNF19A, LARS1, NDUFAB1, RPL7L1, NEIL2, CDK13, PTPMT1, ARIH1, BTF3L4, RFT1, ACIN1, SLX9, UBN2, MEDAG, TAF8, PDCD6, TOMM34, GEMIN7, RAB3IP, RESF1, PLPP4, PARP4, TAF4B, NDUFB5, COX7C, ULK1, XKR8, FAM120B, CFAP97, PRKCH, CYTH1, HACD2, GFER, NELFCD, NAA20, UPRT, UTP11, WDR48, TOR4A, CHCHD1, MRPS23, SPRY1, PIGN, SPAG4, ORC5, MRPS11, BRIX1, ZRANB1, KLF6, PHF2, ZNF518B, RIOK1, RPL37, TBC1D10A, POMZP3, MEFV, METTL6, ZNHIT2, SEMA6A, PJA2, ACTR1B, ZNF429, EBAG9, MBTPS2, NR2C2, WIPI1, MBD2, MUS81, ZPR1, ITCH, ABHD10, XTBD1, INPP5F, CCDC7, SLC35E2B, RNH1, ODC1, FXR1, NDUFA12, WDR35, GPT2, PDCD5, LYST, ZNF81, ZNF44, CCDC106, MIIP, SLC25A6, PTGIR, ITFG1, CLK3, MRPL47, RPS29, HCRTR1, EIF5AL1, NOL10, RGS3, PIN1, KDM3A, SBF2, WDR12, POLR3E, ZNG1C, UTP14A, LYRM7, PRR3, RAB3GAP2, TRAM2, SERAC1, FBXO42, PTPRJ, NOP58, LAIR1, SCN1B, MCEE, CTBP1, TRANK1, ZNF394, COPS6, TESK2, UBR2, CC2D1B, LILRA5, ZNF653, KLF1, STARD7, TTC28, OBSCN, CCT6A, CELF1, TUT7, CIAO1, TMTC4, PATL2, CES1, NAA50, PNISR, UBIAD1, USP14, LTB, MRPL20, S100A12, NCCRP1, NOC3L, SLC52A2, MSMO1, TRIP11, RCAN1, TCF3, IFT38, PTGFRN, INTS10, CARM1, CHLSN, ZNF558, NLRC4, ASCC2, REXO4, EXOC6, NUDT5, BMS1, CALD1, PHC2, PIGX, ZNF292, SCML2, ATP2B1, TMEM14B, C1R, WDR3, TTBK2, ZBED5, IRAK4, MBD3, ARF3, ACOT9, PTCD2, PRMT5, PPRC1, SCO1, YIPF4, SIL1, PIAS1, S100A2, B3GAT3, CTU1, NVL, SNAPC1, PARS2, C19orf53, SP2, RPTOR, HLA-DMA, C2CD2L, TRIM56, CTBS, ASL, SRRD, LACTB2, COA4, SEH1L, AVEN, GNG4, TOM1, MRPL18, MARF1, HNRNPD, IFTAP, CCNT2, NCBP3, RBM19, FRYL, DUS4L, NDUFB8, CES4A, MYPOP, YTHDC1, KATNB1, DPP7, HNRNPA0, IL1R1, POLR1A, TRIM36, ZP3, FSTL1, MAK16, NOP14, CAMKK1, DPM3, POLR2H, MRPL13, BYSL, STK24, MED6, GBP5, SPAG9, HABP4, BMP8B, CAPZB, ARL13B, TIMM9, RNF167, NOB1, AFG3L2, CBR1, PPP1R3D, SLMAP, NANOS1, PDE4D, URM1, POLR3G, TATDN1, RGS14, EPC1, METAP1, HINFP, TDRKH, ATF6B, MON2, ZFP69, TIMM8B, TMUB2, CCDC6, TLCD1, ZC3H12C, RPS6KB2, FUOM, CIB1, UBL4A, EIF1AX, MYC, TDRD7, ARID1A, COPS7B, TMEM11, NDUFAF2, ELF4, FARSA, YIF1B, DUSP18, BBS12, MTRF1, FOCAD, SGSM2, NPRL2, RNF103, RRP12, RUMY1, TAOK3, MACF1, TACO1, TRAPPC11, KRI1, UBC, ZNF862, DCP2, NCOR1, TRIM33, SNRPD3, ZNF426, SIK2, UROD, RPL23A, HAUS2, YARS1, PHLPP2, ZNF583, RRP36, EIF3M, PRDX1, GIGYF1, RRS1, DNASE1, SYNCRIP, TMEM41A, EPG5, HIGD2A, DDX31, RTTN, ZNF777, BMPR2, LLGL1, MRPL40, SULF2, ZNF581, H4C16, TRRAP, TRIOBP, RPS11, FAM234A, USP49, SQLE, DTD2, ABCF2, CFAP70, RSRP1, EEF2, ATRAID, CARNMT1, KRTCAP3, ARRDC3, ATPAF2, ZMYM2, TCP1, SERF1B, ZNF782, ATF7, DDX6, SRA1, HSP90AB1, C22orf23, BCCIP, ABTB1, ARNT, UBR5, SRGAP1, IL17RE, TTLL12, TRMT2A, GLB1L2, PTPN13, CCT4, GABBR1, ANKRD35

Column: srep16882-s3.xls-Fig3_Virulent-name
Caption: Supplementary Table S4
Genes (1143): BAZ2B, KARS1, ABHD13, WBP1L, E2F6, KTN1, ALOX12, LETM1, POU2F1, NGDN, TRMT1L, PAOX, CHKB, SUCO, POLR3G, STK26, WDR45, TMX2, CDK13, NOP9, CCDC97, RIC1, INPP5F, TESK2, TNRC6B, PDCD5, DCP2, C1orf53, SPATS2, GIGYF1, LYAR, ZBED5, BMS1, CFB, CLK3, HEBP1, NAA38, POLR2D, NDUFAF4, SLC38A9, RGS3, VKORC1L1, IDH3G, KLF1, DNASE1, RARG, C2CD2, JMJD4, RIDA, HIVEP3, C17orf67, EIPR1, RPL26L1, CTPS1, AP1S2, ZNF891, RGS2, FAM120B, LAPTM4A, ATG14, ASB16, CCT7, ZFYVE21, NPRL2, NOP16, MEDAG, SAMD9, PREB, RPAP3, NOL8, MUC1, NOL11, MGST3, SLC35E2B, TRAPPC11, CFAP70, EPRS1, YIF1A, SULF2, CIAO1, UBIAD1, PHLPP1, METTL5, LYST, ZC3H13, MYLK, EEF1E1, NOM1, PWP1, SNRPD3, MRPL42, CDC42BPA, CRACD, RPL10, LTBP3, DCAF13, DDX6, SMCR8, NUP35, SETMAR, CPM, FSTL1, NCOA6, COX7B, RND3, WDR26, PIGN, SYNGAP1, C2CD2L, NEURL1, ZFP69, BOLA2, RNF111, ATG16L2, CALD1, PSMC5, STOML1, MRPS21, SURF1, FUNDC2, GAR1, PTGIR, AK9, DIDO1, SLC1A5, TBX19, ZNF251, ACY1, PABPC1, RUNDC1, CRLF1, BBS12, NEFH, PRDX1, METTL4, SCO1, GLRX3, LRCH4, SPRY1, OBSCN, NOC3L, HMOX2, KPTN, CCT2, TRIO, TAF8, EYA2, HNRNPD, GCN1, DNAJB4, SEMA6A, SCN9A, NAA20, ITFG1, FOXF1, MUSTN1, CTNNB1, CCDC167, PIK3AP1, PATL2, ALDH16A1, SEMA4G, ACOX2, PLD1, HCRTR1, KLF6, MIF4GD, NDUFAF2, CDC14B, BOP1, B4GALT5, LRRC47, RPL23A, DNAAF2, NIP7, ZNF782, FAM76A, SH2D3A, ADAD2, RTRAF, NOL10, RICTOR, P2RX6, ISG20, APBA2, LIMS3, DRG1, FUOM, SOAT1, TMEM71, ZMYM2, IMPACT, RPS11, TTLL1, RIN1, MBTPS2, PPM1K, PPAN, MRPL39, SNRNP40, DNAJA3, MBD3, POLR2H, SRSF1, CDK20, RPL7L1, ADTRP, TOMM20, EPG5, ZNF263, SRGAP1, MUS81, ZC3H12C, ATP2B1, GFER, EPB41L4A, NOB1, RMP64, ECHDC3, MBD2, AVEN, ST7, PARP4, CEP85, TTBK2, FZR1, ARNT, MAST2, UBXN2A, MAP7D3, KATNB1, UBE2L3, FAM234A, ZNG1F, UTP14A, CAMK2A, CSPG5, CHLSN, GFM1, FLYWCH2, FNIP2, CCDC39, GTF3C2, EXOC8, RNF167, SERAC1, TSEN2, STK24, SSBP1, RUMY1, SPIN4, FARSA, PLBD1, MAK16, PRXL2B, RNF103, FOXN3, MTX1, STX8, ASCC2, GNG4, PPP1R3D, SEC13, ZNF462, THOC7, COX6B1, MMACHC, DDX55, SIK2, HAUS2, COPS9, CHCHD1, IL10RB, POLR1A, FH, PFKM, ADPRHL1, NANOS1, TSHZ1, S100A2, MTERF3, TAOK3, STARD7, MDH2, TOM1, FER, IARS1, DYNLL2, UTP11, NAA50, ZKSCAN1, MACROH2A1, XTBD1, NOD1, DDX31, MKRN1, ZNF511, EIF5AL1, YPEL2, TCAF2, RPL38, TUT7, UBR5, CES4A, MAP3K12, STRAP, LMLN, LMBR1L, NADK, MPND, POLR3B, CSK, ZNHIT2, MT-CO1, YIF1B, FAM53A, SNRPB, ZNF324B, ZPR1, EPM2AIP1, UBE3A, TANGO6, SLMAP, TMEM14B, CCDC61, PTGFRN, PIN4, IFT56, AURKAIP1, TATDN1, RCC1L, RNF19A, TMEM11, SUPT7L, HNRNPAB, LACTB2, MAP1LC3B, SHOC2, KDELR2, MISO1, MCEE, C1R, ZNF225, ATRAID, SEC61A2, PSMG2, ISG20L2, MALSU1, SMARCC1, FBXL6, PCF11, CFAP97, MEFV, ZNF81, NOP58, WDR12, VCPIP1, YIPF4, CES1, SQLE, PDCD11, CTRL, IDI1, NECTIN1, GNPNAT1, ZNF791, SNX14, PLPP4, GTF2A2, NELFCD, LAIR1, RPGRIP1L, SART1, ARMC1, FAM193B, ARHGAP24, FXR1, NUP42, EIF3M, LLGL1, BRF1, EEF2, USP30, ZDHHC24, CTTNBP2NL, BOLA3, RNF126, POMZP3, BMP8B, TXNL4A, UBA5, PTCD2, SP1, ASPNAT, NHLRC1, MON2, PREPL, GFUS, ZNF710, C1QBP, SPG21, MRPL20, ATF6B, RPS7, GPR82, JAG2, SNAPC1, DOHH, ZNF320, PNISR, ING5, CLTB, TRIM33, INTS10, NCOR1, KLHL24, FAM110B, FBXO42, SSNA1, CARM1, CCDC106, HECTD4, B3GAT3, COA7, UQCR10, HRAS, NACA, HNRNPA0, POLE4, DIS3L2, XKR8, TOMM34, FANCE, ATAD3B, HABP4, ME1, RIC8B, DNMT1, WIPI1, GOLGB1, TIMM8B, LGI2, RRP36, GNS, BCAS3, PITPNM2, ARL6, ZNF532, GIT1, BMPR2, ELF4, SRCAP, PPARA, TRAM2, TRIM56, SPRED2, MRPL18, NCBP3, ANKRD35, ZNF526, MXRA7, C19orf53, LARS1, PAK1IP1, FGF11, NRIP2, CTBS, PPP4R2, MAPKAP1, ZNF324, PIAS1, NUDT19, LGALS9C, ATPAF2, BLTP1, SLC7A6, SERF1B, PSMC3, OGG1, ZNF787, TTC28, DUSP18, SS18L2, GBP5, COPS7B, COX7C, PPWD1, SOS1, TCHP, LUZP1, CREBRF, CSPP1, TBX3, CDKN2B, ODC1, DPM2, ALKBH3, TCF3, HSP90AB1, LYRM7, MRPL54, SMIM8, TDRD7, ZNF35, VTI1A, ZP3, NR2C1, MARF1, PRKCH, TOR4A, DICER1, PCNX4, CCDC28A, RPN2, GPATCH4, DCHS1, TBC1D10A, URM1, RPTOR, TERF1, TMEM41A, AGO4, SPAG9, RUBCN, TAF4B, H4C16, ITSN2, SURF6, RAD54B, PIGX, ENO1, IPO7, CCDC6, AKAP3, PNMA2, HDDC2, FKBP14, SLPI, NR2C2, ZNF420, LRIF1, PARK7, SLFN11, SLC8A3, ELP5, COPS6, TRANK1, ZFP36L1, RPS6KA3, PUS3, POLR1B, NOLC1, TAOK1, PRRC2A, SLC44A2, ATF7, PEAK1, CAMKK1, ZNF398, RRP12, GNL3, COA3, EFNB1, ZNF583, MAP4, NKG7, REST, RALGAPA1, TMTC4, MYC, SCML2, PGBD5, PTPN13, MYPOP, AGRN, CIAPIN1, RPF2, ZNF224, C19orf44, CISD3, PPTC7, BIRC6, KMT2A, RPS27A, IDH3B, RPN1, ZNHIT6, SLC11A2, ARIH1, RAP1GDS1, USP10, RGS14, ZNF587, CTU1, ARL5B, TFRC, METTL6, RFT1, ABHD10, SNRPG, STK4, CTBP1, KLHL9, PPIL1, DHDDS, TMEM161A, MRPL13, R3HDM2, PDE4D, TRIM36, ITCH, RCC2, SRSF2, NDUFB5, IK, GREM1, TRMT6, VPS26B, AMBRA1, MDH1, RPS29, GPR157, NIFK, MRPS30, CCNT2, PDXK, ANKRD10, RGPD4, SNX33, ATG13, NUDT5, CCDC7, SDF2L1, PDAP1, PMPCA, NCCRP1, ZNF487, SYNCRIP, ERCC1, MTPAP, MRPS11, CASP7, BLZF1, PRDX6, BTF3L4, COA8, CPSF7, HHAT, MED13L, PHF2, NPHP3, HEMK2, RNF208, ADSL, RDH13, LCOR, FAM107B, CHD6, ZNF254, HCFC1R1, IRAK4, ZNF24, DHX40, UBR4, DOLK, HIGD2A, BOLA2B, HMBS, CHCHD4, MLYCD, ZNF121, COG6, TDRKH, CC2D1B, BRIX1, ATOSA, ARF3, PKD2, PLEKHJ1, ASL, EIF2S1, MSMO1, MOSPD1, RRP7A, DDR1, USP34, SNRK, BTBD19, BCL7C, EIF2B5, TRIM23, RBMXL1, PHLPP2, COX5B, FBXW2, EIF2AK3, NOP14, ERLIN1, GBP1, ZNF699, MTAP, PTRH2, ZNF771, ZNF581, RNH1, ZFC3H1, PPP4R3B, ZNF230, ULK1, AKAP17A, IL1R1, VDAC3, RNF146, UBL4A, SHQ1, TIMM9, ARL5A, MRPL4, LSM10, SLC25A34, COPRS, ZBTB9, MTFMT, WNT2B, TCP1, ACOT9, TTC39C, COX16, LILRA5, RPS6KB2, ALKBH2, CREG1, PTPMT1, CIB1, XRN1, STIMATE, SEC24A, VASH1, TTLL12, RP9, PLIN2, GABBR1, NUP88, MPV17L2, TTC14, SP140, KHSRP, ZNF429, PRR3, NBPF11, URB2, FBXO31, PDHA1, RIOK1, MACF1, RAB3GAP2, POLI, CYC1, CCDC124, URB1, SURF2, YTHDC1, MYCBP, ZNF132, ZNF777, RRS1, ARHGEF12, MTPN, TFEC, PDXP, OGFOD1, VDAC1, PIN1, MED15, RTTN, SPRYD7, SLX9, XRCC6, PWP2, S100A12, CIMAP1B, AFG3L2, FBXO41, AAMP, NDUFA12, NLGN2, RPS25, UCHL5, ZNF558, NEIL2, GLI3, NECAB3, PJA2, PHC2, RPS26, THOC1, UNC119, MIIP, METAP1, SLC52A2, ZNF821, UBASH3B, NAT10, CCT4, RGPD2, SGSM2, RGL4, ZNF862, ERO1B, PTDSS1, NDUFB11, ARL13B, SMAP1, KLHL5, SEH1L, CLBA1, TMUB2, DPP7, INTS5, NRROS, UROD, PHF3, DTD2, ERCC8, IL17RE, RSPH9, ARV1, WDR37, NDUFA9, ALDH18A1, CARNMT1, TTN, GAB2, HARBI1, ZNF394, COA4, PABIR3, WDR89, PTBP3, UQCR11, TLCD1, ZNF593, ABCF2, MED6, OTULINL, EXOC6, ZNF202, NIPBL, CPT1B, ATP5PF, GPR137B, POLR3E, SLIRP, TMEM177, ORC5, RGPD6, MARCHF6, FAU, CHST10, TOMM40, DPH6, BOD1L1, GSPT1, GPT2, UBN2, IFTAP, SIRPB2, WDR45B, TRIP11, ZNF44, POFUT4, AHSA1, CCT6A, SLC7A5, KDM3A, ACTR1B, NSMCE1, CCT3, CYCS, BTBD2, ZMYM4, THAP6, GOLGA7, CAPZB, POLR2A, POLR1C, CALR, GART, MTRF1, PPRC1, CLK1, PPP1R7, EIF1AX, TMEM256, FASTK, SMARCA4, PCYOX1L, KANSL1, RPL36A, GEMIN7, NDUFV3, PITPNM1, COX14, GTF3C6, SRRD, NDUFAB1, RAB3IP, HINFP, ARID1A, ZNF653, WDR75, CDS2, PCBD1, RUVBL1, EBAG9, RSRP1, TSLIG3A, FZD5, ILF2, SOS2, PIK3CA, RCAN1, ACTL10, PILRB, PLPP1, MICAL1, UBR2, POLR1D, NSUN7, CYTH1, PLSCR4, UTP15, ADARB1, HEATR5B, MORC4, KCNMB3, PLOD3, UBXN7, CCDC191, USP14, CLTA, OSTC, RFX8, EMC1, ANKRD49, FBXO38, BNIP3L, MRPS23, RRP15, DBF4, CBR1, ZNF426, WDR3, CINP, PCMTD1, BDH1, MIER3, ARRDC3, BCCIP, NOTCH2, NVL, SRP72, CELF1, SCN1B, FBXO22, REXO4, ELL2, UNK, NOC2L, ZNF292, FOCAD, RPL24, DOLPP1, RPL35A, GPR3, LTB, USP49, ACIN1, NOP2, PPM1B, ACSL4, CS, SIMC1, CACTIN, SP2, EXOC1, YARS1, LGALS9B, FRYL, TMEM9, PFDN2, CLDN7, NABP1, PHETA1, TASP1, DMAC1, AMIGO1, DDX17, IQCN, PCDH9, EIF2S3, LYPLAL1, ZNF569, AGER, GCC1, YME1L1, ZRANB1, SRA1, DCN, C22orf23, HLA-DMA, ACP1, ATP5F1C, PGS1, PAM16, GEMIN5, NLRC4, FOXK2, TTLL3, ZNF687, FAM234B, UBQLN4, METTL21A, DDIT4, CTDNEP1, THTPA, AUP1, NFX1, ZNF281, NBPF10, PRNP, ZBTB40, SS18, CCDC82, BYSL, EPC1, RBM19, RPL22L1, RESF1, ZNF544, PANX1, DIPK1B, NCBP1, SENP2, DPM3, MRPL47, MON1A, SIL1, NTNG2, DHX57, TIMM23, TRRAP, ANKRD11, C1orf174, MTHFD1L, PRMT5, SDAD1, NAGA, CHD1, IRF1, NAA15, DHX9, PLK2, MRPL40, TACO1, RPL37, TRIOBP, PDE8A, PDCL, FFAR2, SPAG4, FZD6, ANGEL1, PNO1, PDIK1L, HACD2, MSTO1, MST1, B4GALT7, MAGOHB, TRMT10C, FAM193A, ZNF32, ZNF385A, L3HYPDH, SLC25A6, RSU1, WDCP, UBC, SND1, METTL16, ABTB1, FCN1, WDR35, ATR, UCK2, METTL2A, TMA7, RABL2B, MTERF1, PTPRJ, FDXACB1, TMEM59, ZNF75D, IFT38, DUS4L, NRBP2, SLC22A15, KRI1, NCKIPSD, PUM3, FNDC3A, PARS2, USP42, KRTCAP3, YJU2, SRP9, CCDC120, COTL1, GET3, SF3B3, SLC25A22, UPRT, RALGPS2, TBXAS1, TRMT2A, SBF2, NDUFB8, SNRNP70, MAVS, KANK1, RHOT1, FMO5, GCAT, WDR48, ZNF518B, GSS, PMM2, CHCHD3, CAMK1, MOK, GLB1L2, PDCD6

Column: srep16882-s3.xls-Fig4_MTB-id
Caption: Supplementary Table S4
Genes (282): FOXP1, STARD13, GLRX2, CNPY3, TSKU, TSC22D3, RAB3A, BHLHE40, MYC, LRCH4, FBXO10, MAML3, PRSS36, RCVRN, MYOM1, HSD17B11, PDLIM4, NIBAN1, DIRAS2, HK3, ESR1, EFHC1, IFI44, PTPN7, MKNK1, LDB1, SMCO4, COQ10A, TRIB2, DEFB1, LMAN1, SGCG, DRAP1, UST, LYZ, KANK4, ZCCHC2, TAPBPL, RIOX2, GPR85, IGSF6, ARFGEF2, CDS1, ATP6V1A, ANKZF1, MADCAM1, OLFM2, CACNA2D3, ZNF337, SPATS2L, AQP3, GTF2IRD2, KIAA1614, DHRS4, WDR59, IFI44L, IL21R, TTLL4, SORT1, STAT5A, GTF2H3, GNAL, GUCY1B1, TTBK2, UGDH, APOL4, SAV1, GLRA1, C10orf95, DISC1, RASAL2, PLXND1, CTSC, STAC, COL23A1, GYPC, ALOX5AP, PIF1, IL12RB1, RIN3, AKNA, ZNF362, STIMATE, IL19, CREB5, CD69, TTC39B, ARRDC1, RUNX3, PDSS1, PCK2, HINFP, ZNF414, IFIT2, SLC68A1, ARPC2, CTNNAL1, SLC67A1, TNC, C16orf46, CARS1, ARHGEF1, ZNF766, PLXNC1, SCG5, SLC9A9, RDH5, NDUFV2, MYOF, CXCL10, DPH7, ARPC1A, RORA, DCPH1, SH3PXD2A, CMAS, G6PD, OPRL1, REEP3, NACC2, FST, LAMA5, DLGAP3, GSR, PKIA, CDC37, APEX2, PHYKPL, PARP15, FAIM2, IFIT1, KLHL6, ZSWIM9, ZNF606, LAPTM4B, PKM, TXNRD1, EMILIN1, ANK1, GRPR, HSDL2, GADD45G, ZDHHC8, ISG15, ARMH1, RPS27, MRFAP1L1, UNC5A, EZH1, AKR1C2, LIMD1, PDIA3, CCL1, SNX8, ATL1, PMP22, CERS4, KDM2B, MTHFR, SOAT1, MIDEAS, TUBGCP6, COX19, LST1, C20orf96, HEBP2, KLK1, KPNB1, MASTL, SFMBT1, PAIP2B, WIPF3, SPINK6, XIRP1, DAGLB, CFH, TNFRSF8, TRMT44, NLRP2, MITF, CORO2B, ADAM28, EPB42, RPGRIP1, CCDC154, FCGR1A, MPHOSPH6, TNK2, DSEL, MMP9, BTN3A1, SLC20A1, CRYBG3, TOP3B, ADAMTSL4, MYH7B, RCSD1, PNPT1, GDPD1, SFT2D2, LZTS2, FAM241A, NEXN, ADAMTS10, RABL3, SULF2, ELFN1, APBB1, TNFRSF18, CD209, FCGR2B, PFKP, SQOR, ZSCAN2, IRF2BPL, SERPINF1, METTL22, CLEC12A, STOML1, ULBP2, FAM184B, UCN, FBP1, ZNF449, DPYSL3, ZC3HAV1, PHACTR2, SLC28A3, TMEM94, CLEC1B, CD300LF, GLUL, SEL1L3, PRRX1, DIAPH1, TLK1, PHLDA2, ANO10, TNFRSF21, TNFSF15, CAPN3, SH2D3C, TKFC, CALML4, UBE2E2, PRKAR2B, SAFB, OAS2, SMIM29, FGD3, RITA1, IGF2BP2, ZNF248, TPST2, TEPSIN, CCDC191, RSAD2, EVA1C, CCM2, SLC25A27, TRIM66, XYLT1, PIM1, CCDC102B, SARAF, ZC3H6, ZNRF1, CISH, RBM5, SPRED1, PHF7, PLAU, PARP8, PGM2L1, IL27RA, VAMP4, SDR39U1, VEGFC, MXI1, COLQ, KBTBD8, SDS

Column: srep16882-s3.xls-Fig4_MTB-name
Caption: Supplementary Table S4
Genes (283): MKNK1, CMAS, AQP3, TTBK2, CDS1, REEP3, NEXN, CLEC12A, COL23A1, FBXO10, IFIT2, C20orf96, PTPN7, PHLDA2, RIOX2, SPRED1, BHLHE40, CFH, ADAM28, VEGFC, PIM1, UBE2E2, NATD1, SAV1, SLC68A1, ZC3H6, TNFRSF21, TKFC, GNAL, SCG5, KLK1, CCL1, DPYSL3, MYH7B, TXNRD1, LAMA5, HEBP2, ZNRF1, SULF2, LST1, SNX8, GTF2IRD2, IL21R, APEX2, SLC25A27, RIN3, ANKZF1, PRSS36, PRRX1, PHACTR2, TSKU, RPGRIP1, ARPC1A, TPST2, LRCH4, MYC, CORO2B, ADAMTS10, KANK4, FST, RSAD2, TLK1, XYLT1, MITF, SMCO4, HSD17B11, CDC37, IRF2BPL, ATL1, APBB1, CRYBG3, CALML4, SH3PXD2A, CD69, ELFN1, PGM2L1, ZNF337, ATP6V1A, RBM5, IGSF6, RPS27, ARFGEF2, PRKAR2B, SEL1L3, STOML1, DISC1, SPINK6, STAC, SGCG, OPRL1, WIPF3, ZC3HAV1, SLC28A3, ALOX5AP, SH2D3C, AKNA, GUCY1B1, RUNX3, ADAMTSL4, SLC67A1, SFT2D2, ZNF362, PDIA3, DHRS4, FBP1, ZNF248, SMIM29, TTLL4, ANK1, TEPSIN, SERPINF1, PLXNC1, PARP8, CAPN3, GPR85, EMILIN1, STARD13, LIMD1, ZCCHC2, SLC20A1, FCGR2B, TTC39B, COLQ, XIRP1, CLEC1B, PNPT1, SDS, PDLIM4, GLRX2, APOL4, BTN3A1, KIAA1614, SAFB, IFIT1, SARAF, SORT1, DCPH1, GYPC, RITA1, HSDL2, PIF1, ULBP2, RDH5, UST, LDB1, ZSWIM9, PHYKPL, METTL22, C16orf46, KBTBD8, PMP22, IL27RA, SDR39U1, RCSD1, GLRA1, IGF2BP2, CARS1, RABL3, TNFSF15, FOXP1, SFMBT1, HK3, TNC, TMEM94, ARPC2, DIRAS2, IL12RB1, NDUFV2, KLHL6, NIBAN1, CD209, PLAU, GRPR, LMAN1, ZNF449, HINFP, CCDC191, PARP15, RAB3A, GADD45G, STIMATE, SLC9A9, EZH1, ZNF414, DPH7, PHF7, TSC22D3, COQ10A, GDPD1, DIAPH1, GSR, MYOF, ZNF606, MIDEAS, CXCL10, FAM241A, PKM, TRMT44, AKR1C2, DLGAP3, ARMH1, MASTL, SPATS2L, VAMP4, MADCAM1, KPNB1, PDSS1, NLRP2, PLXND1, MMP9, SQOR, CERS4, ANO10, TAPBPL, TRIM66, MYOM1, EFHC1, DAGLB, ARHGEF1, CISH, ISG15, PFKP, ZSCAN2, FCGR1A, CTSC, OLFM2, CCDC102B, PCK2, CCDC154, COX19, ESR1, EVA1C, EPB42, CCM2, IFI44, ZDHHC8, TNK2, UGDH, IFI44L, G6PD, C10orf95, MAML3, CREB5, ZNF766, TNFRSF8, PAIP2B, DSEL, CTNNAL1, GTF2H3, PKIA, CD300LF, MPHOSPH6, TRIB2, FGD3, SOAT1, RORA, STAT5A, FAM184B, RASAL2, CNPY3, TOP3B, UCN, TNFRSF18, RCVRN, MTHFR, MRFAP1L1, LYZ, OAS2, DRAP1, LAPTM4B, ARRDC1, WDR59, IL19, MXI1, LZTS2, NACC2, UNC5A, GLUL, KDM2B, DEFB1, TUBGCP6, FAIM2, CACNA2D3
